Gene lists read by software from the paper's tables and supplementary files (Rummagene). Names were converted to human gene symbols, whatever the organism studied; row order is not kept.

Genes (201): CHRM2, PYGM, ADRA2B, PRKCA, POLA1, CASP3, SREBF2, KDM4E, CYP19A1, JUN, SAE1, NEK6, RORC, NPC1L1, MAOB, ADRA2C, APEX1, PIM1, DYRK3, HTR3A, CNR1, CES1, ALOX15, FABP4, MGLL, PRSS1, ADRB1, GPR35, F3, HTR6, NR3C1, CASP9, UBA2, CISD1, EPHX2, ALOX12, PPARG, OXER1, GLO1, DRD2, CDK9, HTR7, PDE3A, CHRM5, CYP17A1, SLC6A4, RELA, ADRA1A, PIK3CG, MIF, PPARD, OPRD1, ACHE, ADRA2A, CA3, PKIA, SIRT1, HSP90AA1, NR1H2, STAT3, KLK7, MAPK14, PON1, NCOA2, MAPK1, PTPN1, CYP1B1, HSD17B2, CA12, RXRB, CHRM4, CYP1A2, CA9, CYP2C8, IL4, SCN5A, TRPV1, CHRM3, PLA2G4A, ADRA1B, GRIA2, RXRG, APP, NR1H3, ABCB1, ADRA1D, CA2, MPO, CCNT1, BACE1, CACNA1S, F7, HTR2C, NR3C2, BCL2, CA6, ESRRA, PTPN7, CCNA2, CDK5, DRD1, KDR, FFAR4, TBXA2R, CD81, CHRNA2, LTA4H, CSNK1D, ATP5F1B, CCND1, CA14, NCF1, PLA2G4B, HSD3B2, GSK3B, SLC22A8, NOS2, PKN1, DYRK4, HMGCR, CA4, NOX4, PTGS1, NUAK1, TYR, CHRNA7, FAAH, SLC22A6, CYP1A1, XBP1, ABCC1, CAMK2B, PPARA, KCNH2, PLA2G4C, ALOX5, CA1, AKR1B1, AKR1C3, MAOA, GPBAR1, STAT1, ADRB2, CDK5R1, ALDH2, CBR1, NOS3, MAPK10, DAPK1, CDK2, MAP2, CCR4, AKR1B10, CLK1, AR, SLC6A2, CHEK1, ABCG2, CTRB1, MT-ND6, CA5A, TOP1, RXRA, OPRM1, IL2, F10, TLR2, FABP3, CHRM1, CNR2, FOSL2, ADH1C, PIM3, MAPT, GABRA1, BAX, HASPIN, CASP8, DPP4, ESR1, HSD3B1, DYRK2, DYRK1B, NCOA1, XDH, ELAVL1, CA7, CALM1, CSNK1E, ESR2, GABRA2, NFKB1, EIF6, DYRK1A, HTR2A, SENP7, PGR, PTGS2, PLAU, KCNMA1, SLC6A3
Column: aging-15-205238-s002.xlsx-Sheet1-Unnamed_3
Caption: the 87 selected active compounds through database screening, literature retrieval, and ligand structure characteristics (**Supplementary Table 1**)

Genes (101): PPARG, ALOX12, ABCG2, MGLL, SREBF2, CES1, ESR1, DYRK1A, SLC6A4, MAPK10, CYP19A1, CHEK1, MIF, MAP2, SLC6A3, CCND1, ALOX15, ADRB2, XBP1, MAPK14, CHRM1, GRIA2, PPARD, APP, ABCB1, CSNK1D, HTR2C, MPO, CASP8, PTGS2, PTPN1, CALM1, TLR2, PLA2G4A, ALOX5, ADRB1, STAT3, FAAH, HSP90AA1, AR, DRD1, CHRNA7, ESR2, BACE1, NOS2, IL4, CNR2, CDK9, SLC6A2, STAT1, PIK3CG, NR3C2, MAOA, HTR2A, F7, OPRD1, NR3C1, CASP3, MAOB, MAPT, GSK3B, GPBAR1, CHRM2, SIRT1, BAX, CNR1, PON1, RELA, OXER1, NR1H2, NR1H3, GLO1, CASP9, CYP1A2, KCNMA1, BCL2, DPP4, CDK5, CDK5R1, NOS3, PTGS1, DAPK1, NCF1, HMGCR, IL2, CA2, CLK1, PLAU, CYP17A1, ABCC1, ADRA2A, RXRA, ALDH2, FABP3, JUN, DRD2, NFKB1, ACHE, PPARA, HTR6, MAPK1
Column: aging-15-205238-s003.xlsx-Sheet1-Unnamed_3
Caption: to the control of AD, with 102 targets identified in this study (Figure 2A, **Supplementary Table 2**)

Genes (160): MAOA, PIM1, ADH1B, ESR2, CALM1, NFKB1, CA6, HTR3A, SHBG, CA4, PTPN1, CHRNA2, ACR, DHCR7, IMPDH2, CDK2, CYP1A1, GRIN2A, EBP, ODC1, LTA4H, GLI1, APP, AHR, LYPLA2, MIF, CREB1, TLR8, NFE2L2, CALM2, TLR7, ADH1C, BCHE, PTAFR, IMPDH1, GAD2, BACE1, ABCG2, MMP9, PLAU, QTRT1, CYP1A2, CHRM2, PTGER2, HDAC4, PDE3A, MAPT, KLF5, ABAT, LYPLA1, ADRB1, ADRA1B, CA5A, NCOA2, CHRM5, OPRD1, MAOB, ABCB1, AKR1C3, MMP2, TTR, GUSB, PDE4A, CA7, F2, PDE5A, CYP1B1, SLC16A3, DRD1, GLI2, AR, KCNH2, ERO1A, ADRA2C, CHRNA7, KCNA3, TACR3, NOS3, CCNA2, GSTP1, CA12, DPP4, LACTB, HMGCR, KCNN1, CA5B, PDE4B, SLC2A1, PGR, ESR1, PLAUR, HSD17B3, GABRA6, CALM3, ALDH5A1, TNFRSF1A, QPCT, IL2, GPR183, CAMK2A, CA13, RXRB, SCN8A, CYSLTR1, NOS2, GABRA2, SCN5A, MMP1, CHRM3, NQO1, DRD4, CA2, RAD52, SLC22A12, AKR1B10, RELA, ACHE, TLR4, CA3, KCNMA1, ADRA1A, NQO2, ADRA2B, RCE1, XPO1, KCNN2, TUBB3, HBA1, LTB4R, CA9, PTGS1, ADRA2A, HTR2A, GLO1, FOS, SENP7, C1R, CHRNE, PTGS2, ADRB2, ADRA1D, CYP3A4, CACNA2D1, SLC22A1, TOP2A, SENP6, CYSLTR2, THRB, ESRRA, CHRM4, DRD2, CA14, GABRA1, IDO1, PIK3CG, F3, AKR1B1, HSP90AA1, TUBB1, HIF1A
Column: aging-15-205238-s004.xlsx-Sheet1-Supplementary_Table_3_Information_on_the_target_organ_locations_including_the_heart_66_targets_liver_65_targets_kidney_10_targets_and_brain_34_targets
Caption: targets, and brain (34 targets) were identified as the main localization organs (Figure 2C, **Supplementary Table 3**)

Paper: PMC10713403
